Paper: PMC9703989 (part 1 of 2)
Source: Rummagene, which extracts columns of genes from supplementary tables. Genes are given as human symbols even where the study used another organism, and not in the table's order.

Column: peerj-10-14369-s007.xlsx-Pathway_detail-Gene_Symbol
Caption: GO&KEGG enrichment analysis for genes with the same expression trends in the proteome and transcriptome enrichment results were used in the same genes part of Fig. 7  Click here for additional data file
Genes (2136): A4GALT AACS AARS1 ABCA10 ABCA2 ABCA3 ABCA6 ABCA9 ABCB6 ABCB8 ABCC3 ABCC5 ABCD4 ABHD5 ABI1 ABI2 ABL1 ABL2 ABLIM3 ABO ACAA1 ACAA2 ACACA ACAD8 ACADSB ACAP1 ACAP3 ACAT1 ACAT2 ACER2 ACKR3 ACLY ACO2 ACOT7 ACOT8 ACOX1 ACP5 ACSBG2 ACSL1 ACSL3 ACSL4 ACSL5 ACSS2 ACTA2 ACTB ACTG1 ACTG2 ACTN4 ACTR10 ACTR1A ACTR1B ACTR2 ACTR3 ACVR1 ACVRL1 ACYP1 ADA ADAM10 ADAM17 ADAR ADCY3 ADCY9 ADIPOR1 ADIPOR2 ADM ADPGK ADRA2B ADRM1 ADSL ADSS1 AFF1 AFMID AGA AGAP1 AGER AGPAT3 AGPAT5 AGRN AHNAK2 AIFM2 AJUBA AK4 AKR1A1 AKT1 AKT1S1 ALAD ALAS1 ALCAM ALDH18A1 ALDH1L2 ALDH2 ALDH3A2 ALDH4A1 ALDH6A1 ALDH7A1 ALDH9A1 ALDOA ALDOC ALG1 ALG10 ALG13 ALG6 ALG8 ALG9 ALK ALOX12 ALOX12B ALS2 AMACR AMBRA1 AMD1 AMDHD2 AMFR AMH AMOT AMOTL1 AMOTL2 AMT ANGPT1 ANGPTL4 ANK3 ANTXR1 ANXA7 AOX1 AP1B1 AP1S1 AP1S2 AP1S3 AP2A2 AP2S1 AP3B1 AP3D1 AP3M2 AP3S1 AP3S2 APAF1 APC APEX1 APH1B APIP APLN APRT AQP1 ARF4 ARF6 ARFGAP2 ARFGAP3 ARFGEF1 ARFGEF2 ARHGAP35 ARHGAP5 ARHGDIA ARHGEF11 ARHGEF18 ARHGEF6 ARL8B ARNT ARNT2 ARPC1B ARPC2 ARPC4 ARPC5 ARPC5L ARSB ARSG ASAP1 ASH1L ASPSCR1 ASS1 ATF2 ATF4 ATG101 ATG16L1 ATG4C ATG4D ATG9A ATIC ATOX1 ATP1A1 ATP1A2 ATP1B1 ATP1B3 ATP2B1 ATP2B3 ATP5F1B ATP5F1D ATP5MC1 ATP5MC3 ATP5ME ATP5MF ATP5PB ATP6AP1 ATP6V0A1 ATP6V0B ATP6V0C ATP6V0D1 ATP6V0E1 ATP6V1A ATP6V1B2 ATP6V1C1 ATP6V1D ATP6V1E1 ATP6V1F ATP7A ATXN10 ATXN2L ATXN3 AURKA AXIN1 AXIN2 AXL B2M B3GALNT1 B3GAT3 B4GALT1 B4GALT6 BABAM1 BACE2 BAD BAG1 BAG2 BAG4 BAIAP2 BAK1 BARD1 BCAP31 BCAR1 BCAT1 BCL2 BCL2L1 BCL2L2 BCL3 BDH1 BDKRB1 BET1 BET1L BEX3 BID BIRC5 BLVRB BMP2 BMP2K BMP4 BMP6 BMPR1A BMS1 BNIP3 BNIP3L BOC BRAF BRCA1 BRCA2 BRCC3 BRIP1 BTC BTG2 BUB1 BUB1B C1GALT1 C1R C1S C2 C3 C3AR1 CAB39L CACNA1C CACNA1G CACNA1H CACNA1I CACNB2 CACNG4 CACYBP CADM1 CALCRL CALD1 CALM1 CALM2 CALR CAMK1D CAMK2A CAMK2G CANT1 CAPN1 CAPZA2 CARNMT1 CARS1 CASP3 CASQ2 CAV1 CAV2 CBR4 CBS CBY1 CCDC12 CCN4 CCNA2 CCNB1 CCNB2 CCND1 CCND2 CCNE2 CCNG1 CCNG2 CD14 CD247 CD276 CD34 CD44 CD47 CD55 CD58 CD81 CD9 CD99 CDA CDC14B CDC16 CDC20 CDC23 CDC25A CDC25B CDC37 CDC45 CDC6 CDCA5 CDH1 CDH17 CDH2 CDH3 CDIPT CDK1 CDK2 CDK7 CDK9 CDKN1A CDKN1B CDKN2A CDKN2D CDO1 CDON CDS2 CERK CERS2 CERS5 CES2 CFL2 CGAS CH25H CHAC2 CHCHD10 CHEK2 CHMP1A CHMP2A CHMP3 CHMP4A CHMP6 CHMP7 CHRD CHRNB1 CHST11 CHST12 CHST14 CHST2 CIC CISH CKAP4 CKB CKS2 CLCF1 CLCN3 CLCN4 CLCN5 CLDN1 CLDN11 CLIP1 CLK1 CLK4 CLN3 CLN5 CLOCK CLTA CLTB CLTC CMPK1 CNDP2 CNGA3 CNOT4 CNOT7 CNOT9 CNR1 CNTNAP1 COASY COL11A1 COL12A1 COL14A1 COL15A1 COL16A1 COL1A1 COL1A2 COL3A1 COL4A4 COL4A5 COL5A1 COL5A2 COL5A3 COL6A5 COL6A6 COL7A1 COL8A1 COL8A2 COL9A2 COMT COQ2 COXFA4L2 CPEB1 CPEB4 CPSF2 CPSF6 CPT1A CRAT CREB1 CREB3L1 CREB3L4 CREB5 CRKL CROT CRTC1 CRTC3 CRY2 CS CSE1L CSF1 CSNK1G2 CSNK1G3 CSNK2A1 CSNK2B CSTF3 CTBP1 CTH CTLA4 CTNNB1 CTNS CTPS1 CTSA CTSB CTSC CTSF CTSH CTSO CTSS CTSV CTSZ CTTN CUL2 CUL4A CUL7 CXADR CXCL12 CXCL16 CXCL8 CYLD CYTH3 DAAM1 DAAM2 DAB2 DAB2IP DAGLA DAGLB DAPK1 DAPK3 DARS1 DARS2 DAXX DCHS1 DCK DCN DCP2 DCTN1 DCTN3 DCTN5 DDB1 DDC DDIT3 DDIT4 DDOST DDX20 DDX23 DDX39B DERL1 DERL3 DET1 DFFA DGAT1 DGKA DGKB DGKD DGKZ DHCR24 DHCR7 DHODH DHRS3 DHX15 DHX16 DHX36 DHX38 DHX58 DIAPH1 DIAPH3 DKC1 DKK2 DLG1 DLG3 DLG4 DLST DMBT1 DNA2 DNAH5 DNAJA3 DNAJB1 DNAJB11 DNAJB12 DNAJC5 DNAJC6 DNM1 DNM1L DNMT3A DNMT3B DOCK4 DOLK DOT1L DPM2 DPYSL2 DRD1 DROSHA DSE DTX3 DTYMK DUOX1 DUSP1 DUSP10 DUSP3 DUSP4 DUSP5 DUSP6 DUSP8 DVL1 DYNLL1 DYNLL2 DYNLRB1 EBP ECH1 ECHDC1 ECHS1 ECI1 ECSIT EDEM1 EDEM3 EDN1 EDNRA EFCAB7 EFL1 EFNA1 EFNA2 EFNB2 EGLN1 EGLN3 EGR1 EGR2 EHD1 EHD2 EHD4 EHHADH EHMT2 EIF1 EIF1B EIF2AK2 EIF2AK3 EIF2S2 EIF3A EIF3B EIF3G EIF4A1 EIF4A2 EIF4B EIF4E2 EIF4EBP1 EIF4G1 EIF4G2 EIF5 EIF5B EIF6 ELK1 ELMO1 ELMO2 ELN ELOVL1 ELOVL5 ELOVL6 ELOVL7 EME1 EME2 EMG1 EML4 ENAH ENGASE ENO1 ENO3 ENPP1 ENPP4 ENTPD5 EPAS1 EPB41L4B EPHA2 EPHB3 EPN1 EPOR EPRS1 ERBB2 ERCC1 ERCC3 EREG ERG ERN1 ESPL1 ETF1 ETV1 ETV4 ETV5 ETV6 EVC2 EWSR1 EXOC2 EXOC7 EXOSC4 EXOSC9 EXT1 EXT2 EXTL1 EZR F11R F2R F2RL1 FABP3 FABP5 FADD FADS1 FADS2 FAH FAHD1 FANCD2 FANCE FANCF FANCG FANCI FAR2 FARS2 FARSA FASN FBP1 FBXL3 FBXO4 FBXO5 FBXW11 FDFT1 FEN1 FERMT3 FGF1 FGF10 FGF18 FGF7 FGFR2 FGFR3 FHL1 FIP1L1 FIS1 FLAD1 FLNB FN1 FNIP1 FNIP2 FNTA FNTB FOSL1 FOXO1 FPGS FRMD6 FSCN1 FTH1 FTL FUCA2 FUS FUT1 FUT4 FUT8 FXR1 FXR2 FZD1 FZD2 FZD4 FZD5 FZD8 G6PD GAB1 GAB2 GABBR1 GABBR2 GABRA4 GABRB1 GABRE GADD45A GADD45B GADD45G GALM GALNS GALNT1 GALNT10 GALNT11 GALNT12 GALNT13 GALNT16 GALNT5 GALNT7 GALNT9 GAPDH GAPDHS GAR1 GARS1 GART GAS6 GATB GBA1 GBGT1 GCC2 GCH1 GCLC GCLM GDF15 GDF6 GDPD3 GEMIN4 GFPT1 GFPT2 GFUS GGCX GGT1 GGT5 GHR GLA GLDC GLG1 GLI1 GLP1R GLUD1 GLYCTK GMPR GMPS GNAI2 GNAQ GNB3 GNB4 GNE GNG10 GNG11 GNG2 GNL3L GNMT GNPAT GNPDA1 GNPTAB GNS GOT1 GOT1L1 GOT2 GPAA1 GPAT3 GPAT4 GPCPD1 GPI GPR156 GPR83 GPSM1 GPT2 GPX8 GRB10 GREM1 GRHPR GRID1 GRIN3B GRK5 GSK3A GSN GSR GSS GSTA4 GTF2F1 GTF2F2 GTF2H1 GTF2I GTSE1 GUCY1A1 GUCY1B1 GUK1 GUSB GXYLT2 GYS1 HACD4 HACL1 HADH HADHA HAGH HAP1 HARS1 HAT1 HBEGF HCFC1 HCRTR1 HDAC2 HDAC6 HDAC9 HEPH HERC1 HERC3 HERC4 HES1 HES2 HES4 HGF HHEX HIF1A HIPK2 HIPK3 HIPK4 HK2 HMBS HMGA2 HMGB1 HMGCR HMGCS1 HMOX2 HNRNPA3 HNRNPK HNRNPU HPRT1 HS3ST2 HSD17B10 HSD17B12 HSD17B4 HSD17B7 HSD3B7 HSP90AA1 HSP90B1 HSPA2 HSPA4 HSPA5 HSPA6 HSPA8 HSPA9 HSPBP1 HSPD1 HSPG2 HSPH1 HTR1B HTR2A HTT HYAL1 HYI HYKK HYOU1 IARS1 IARS2 ICOSLG ID1 ID2 IDE IDH1 IDH3B IDI1 IDS IFI30 IFNGR2 IFT57 IGBP1 IGFBP3 IL11RA IL13RA1 IL15RA IL17D IL17RA IL17RC IL18 IL18R1 IL1R1 IL1RAP IL21R IL27RA IL33 IL33R IL36R IL4R IL6 IL7 IMP3 IMP4 IMPDH1 INHBA INHBE INPP4A INPP4B INPP5K INVS IP6K1 IP6K2 IQGAP3 IQSEC1 IRAG1 IRAK1 IRAK2 IRAK4 IRF3 IRF7 IRF9 IRS1 ISL1 ISYNA1 ITCH ITGA1 ITGA10 ITGA11 ITGA2 ITGA3 ITGA5 ITGA6 ITGA7 ITGAE ITGB1 ITGB3 ITGB8 ITPA ITPKC ITPR3 IVD JAG1 JAK1 JAK2 JAM2 JAM3 JMJD1C JUN KAT2A KAT2B KAT5 KCNJ2 KCNK5 KCNMA1 KCNMB1 KCNMB4 KCNN4 KDM3A KDM3B KDSR KEAP1 KIDINS220 KIF22 KIF23 KIF5B KITLG KLC2 KLF3 KLF4 KLHL13 KMT5B KPNA2 KPNB1 LAMA1 LAMA3 LAMA4 LAMB1 LAMB2 LAMC1 LAMC2 LAMP1 LAMTOR1 LAMTOR4 LAMTOR5 LAP3 LAPTM4B LARS2 LATS1 LATS2 LBR LCAT LCLAT1 LDB1 LDLRAP1 LEP LFNG LHPP LIG1 LIMK2 LIN52 LIN9 LIPC LIPE LIPG LLGL1 LMAN1 LMAN2 LMNA LMNB1 LMNB2 LMO2 LPCAT1 LPCAT3 LPCAT4 LPIN1 LPIN2 LRAT LRIG2 LRP1 LRP2 LRP5 LSM1 LSM5 LTBP1 LTBR LTC4S LUM M6PR MAFB MAGI1 MAGI2 MALT1 MAML1 MAN1A1 MAN2A1 MAN2A2 MAN2C1 MANBA MAOA MAP2K1 MAP2K2 MAP2K3 MAP2K5 MAP3K10 MAP3K13 MAP3K14 MAP3K2 MAP3K4 MAP3K7 MAP4K2 MAP4K3 MAP4K4 MAPK11 MAPK12 MAPK13 MAPK7 MAPKAPK2 MAPKAPK3 MARCKS MARS1 MARS2 MASP1 MASP2 MAT2A MAX MBOAT2 MBTPS1 MCAT MCCC2 MCL1 MCM2 MCM3 MCM4 MCM5 MCM6 MCM7 MCOLN1 MDH2 ME1 MECR MED12 MED17 MED30 MEF2A MEF2D MEIS1 MEN1 MFN2 MGST2 MIB2 MICALL2 MID1 MKNK1 MLST8 MLXIPL MLYCD MMAB MOCS1 MOGS MPC2 MPI MPPE1 MPV17L2 MRAS MRC2 MRPL1 MRPL11 MRPL12 MRPL14 MRPL15 MRPL16 MRPL17 MRPL18 MRPL20 MRPL21 MRPL27 MRPL28 MRPL30 MRPL35 MRPL4 MRPS11 MRPS16 MRPS18A MRPS18B MRPS2 MRPS21 MRPS5 MRPS6 MRPS7 MSH2 MSH6 MSMO1 MSN MT-ATP8 MT-CYB MT-ND3 MT-ND4L MT-ND6 MTAP MTHFD1L MTHFR MTMR1 MTMR2 MTMR3 MTMR4 MTOR MUTYH MVD MVK MYBL2 MYH10 MYLIP MYLK MYO10 NADK2 NAGA NAGLU NAGPA NAIP NAPA NAPEPLD NARS1 NAT10 NBN NCBP1 NCEH1 NCK1 NCKAP1 NCOR1 NCOR2 NCSTN NDC1 NDST2 NDUFA1 NDUFA10 NDUFA11 NDUFA2 NDUFA7 NDUFA8 NDUFA9 NDUFB1 NDUFB3 NDUFB8 NDUFB9 NDUFC1 NDUFC2 NDUFS2 NDUFS6 NDUFS7 NDUFS8 NDUFV1 NECTIN1 NECTIN2 NEGR1 NEIL3 NEK7 NEO1 NEU1 NFATC3 NFE2L2 NFKB2 NFKBIE NFKBIZ NFX1 NFYB NGEF NGLY1 NHERF2 NHP2 NKD1 NLGN2 NLK NLRP3 NMD3 NME1 NME7 NMNAT1 NMNAT2 NOB1 NOL6 NOP10 NOP56 NOTCH1 NOTCH2 NOTCH3 NPAS2 NPB NPC1 NPC2 NPLOC4 NPR2 NPY1R NPY5R NQO1 NR4A1 NR4A2 NRG1 NRP1 NSD1 NSD2 NSD3 NSF NSFL1C NT5C NT5C3B NT5E NTF3 NTHL1 NTN1 NTN4 NTRK2 NTS NUDT12 NUDT21 NUDT5 NUDT7 NUDT9 NUMBL NUP153 NUP155 NUP188 NUP43 NUP58 NUP62 NUP88 NUP93 NUP98 NUPR1 OAT ODC1 OGA OGDH OGG1 OGT OPA1 OPLAH OPTN ORAI2 ORAI3 ORC5 OSBPL5 OSMR OTUD5 OXCT1 OXTR P2RX4 P4HA1 P4HA2 P4HA3 P4HB PABPN1 PAFAH1B2 PAIP1 PALS1 PAN2 PAN3 PANK1 PANK3 PANX1 PAPOLA PAPOLB PAPSS2 PARK7 PARVA PATL1 PAX8 PBRM1 PBX3 PCCB PCF11 PCK2 PCNA PCYOX1 PCYT2 PDE1B PDE4B PDE4C PDE7A PDE8A PDGFA PDGFB PDGFC PDGFRB PDIA3 PDIA4 PDIA6 PDK1 PDK4 PECR PELO PER1 PER2 PERP PEX12 PEX16 PEX19 PEX26 PEX6 PFKFB2 PFKFB4 PFKM PFN1 PGD PGF PGLS PHF10 PHGDH PHKG2 PHLPP2 PHOSPHO1 PI4K2A PIAS1 PIAS3 PIAS4 PIGF PIGG PIGH PIGN PIGQ PIGT PIGU PIGW PIGZ PIK3AP1 PIK3C2B PIK3CA PIK3CD PIK3R1 PIK3R2 PIKFYVE PIM1 PIM2 PIN1 PINK1 PIP4P1 PIP4P2 PISD PKIA PKM PKMYT1 PKN1 PKP2 PLA2G12A PLA2G3 PLA2G4B PLA2R1 PLAA PLCB1 PLCD4 PLCG2 PLD1 PLEKHM1 PLEKHM2 PLG PLIN2 PLIN4 PLK1 PLK2 PLK3 PLK4 PLN PLOD1 PLOD2 PLOD3 PLPP1 PLPP2 PLPP3 PLPP5 PLRG1 PLXNB2 PLXNC1 PMCH PML PMVK PNN PNPLA6 PNPO PNPT1 POFUT2 POLA1 POLA2 POLB POLD3 POLE2 POLE3 POLH POLK POLR1A POLR1C POLR1D POLR2A POLR2E POLR2G POLR2H POLR2I POLR2J POLR2K POP7 PPARD PPARGC1B PPCDC PPIA PPIP5K1 PPOX PPP1CB PPP1R14A PPP1R15A PPP1R3B PPP1R3C PPP1R3D PPP2R1B PPP2R3A PPP2R3B PPP2R3C PPP2R5C PPP3CB PPP3R1 PPP4C PPP4R3A PPP5C PRCP PRDM16 PRDM4 PRDM6 PRDX1 PRDX6 PREX1 PRICKLE1 PRICKLE3 PRIM1 PRKAB1 PRKAG2 PRKAR1A PRKAR2B PRKCD PRKCQ PRKCSH PRKD1 PRKD3 PROCR PROS1 PRPF3 PRPF31 PRPF38B PRPF40B PRPS1 PRPS2 PRSS2 PRXL2B PSAP PSAT1 PSD PSD3 PSEN2 PSENEN PSMA1 PSMA2 PSMB1 PSMB2 PSMB3 PSMB4 PSMB5 PSMB6 PSMB7 PSMC1 PSMC2 PSMC3 PSMC4 PSMC5 PSMD1 PSMD11 PSMD13 PSMD14 PSMD2 PSMD3 PSMD4 PSMD6 PSMD7 PSMD8 PSME3 PSPH PTGDR PTGER3 PTGES PTGES3 PTGIS PTGS2 PTK2 PTPA PTPN11 PTPN13 PTPN5 PTTG1 PWP2 PXMP4 PXN PYCR1 PYCR2 PYGL QARS1 QPRT RAB10 RAB11FIP3 RAB11FIP5 RAB13 RAB1B RAB22A RAB2A RAB31 RAB35 RAB5A RAB5B RAB5C RAB8B RAB9A RAC3 RACK1 RAD1 RAD21 RAD23A RAD50 RAD51 RAD51C RAD52 RAD54B RAD54L RAD9A RAF1 RALA RALBP1 RALGDS RANGAP1 RAPGEF1 RAPGEF3 RAPGEF5 RAPGEF6 RARS2 RASA1 RASAL2 RASGRF1 RASGRF2 RASGRP2 RBCK1 RBL1 RBL2 RBM25 RBM28 RBM8A RBMX RCAN1 RCAN2 RCHY1 RCL1 RDH11 RELA REV3L REXO1 RFC2 RFC4 RFK RFX5 RGL1 RGL2 RGMB RGS3 RGS9 RHOG RHOQ RHOT1 RIN1 RIPK1 RIPK3 RNASEH1 RNASEH2A RNASEH2C RNASEL RND1 RNF125 RNF185 RNF41 RNGTT RNPS1 ROBO1 ROBO2 ROR1 ROR2 RPA2 RPL10 RPL10A RPL11 RPL13 RPL17 RPL21 RPL23 RPL23A RPL26 RPL31 RPL32 RPL35A RPL36 RPL39 RPL4 RPL5 RPL8 RPN1 RPN2 RPS11 RPS15 RPS16 RPS17 RPS2 RPS23 RPS25 RPS27 RPS27A RPS27L RPS28 RPS3A RPS4X RPS6 RPS6KA1 RPS6KA3 RPS6KA6 RPS6KB2 RPS8 RPTOR RRAGC RRAGD RRAS RRBP1 RRM1 RRM2 RTN4 RUFY1 RUNX1 RUVBL1 RXFP1 RXFP4 RXRB RYK RYR2 S100A10 SACM1L SAP18 SAR1A SARDH SARS1 SART1 SAT1 SAV1 SBDS SC5D SCARB2 SCLY SDC1 SDC3 SDC4 SDHA SDHC SDHD SEC23A SEC24A SEC24D SEC31A SEC62 SELENOI SELENOS SEM1 SEMA3B SEMA3F SEMA3G SEMA4C SEMA5A SEMA5B SEMA7A SEPHS2 SEPTIN2 SEPTIN8 SEPTIN9 SERPINB5 SERPINE1 SESN2 SETD1A SETD1B SETD7 SETDB1 SETDB2 SF3A2 SF3B1 SF3B4 SFRP2 SGCB SGCD SGK1 SGPL1 SGSH SH2B3 SH3GL1 SH3GL3 SH3KBP1 SHC1 SHC4 SHOC2 SIGMAR1 SIK1 SIK2 SIN3A SIPA1 SIPA1L2 SIPA1L3 SIRPA SIRT2 SIRT3 SIRT5 SIRT7 SIX4 SKAP2 SKIC3 SKIC8 SKIL SKP1 SKP2 SLC12A2 SLC16A3 SLC17A5 SLC17A7 SLC19A1 SLC19A2 SLC1A1 SLC25A10 SLC25A17 SLC25A29 SLC25A4 SLC25A5 SLC25A6 SLC27A5 SLC29A1 SLC29A3 SLC2A1 SLC30A1 SLC31A1 SLC32A1 SLC33A1 SLC36A1 SLC36A4 SLC38A1 SLC38A3 SLC38A9 SLC39A8 SLC3A2 SLC40A1 SLC44A1 SLC46A1 SLC4A2 SLC4A4 SLC51B SLC5A6 SLC6A2 SLC6A9 SLC7A1 SLC7A11 SLC7A5 SLC8A1 SLC9A1 SMAD3 SMAD4 SMAD5 SMAP2 SMARCAD1 SMARCD2 SMARCD3 SMCR8 SMG5 SMG6 SMG7 SMO SMPD1 SMUG1 SMYD2 SNAI1 SNAI2 SNAP23 SND1 SNF8 SNRPB SNRPD2 SNW1 SNX12 SNX18 SNX2 SNX9 SOCS2 SOCS6 SOD2 SORBS1 SORT1 SPART SPATA2L SPHK1 SPHK2 SPP1 SPRY2 SPTAN1 SPTLC2 SQLE SQSTM1 SREBF1 SRR SRRM1 SRSF10 SRSF4 SRSF5 SRSF6 SRSF7 SSH2 SSR1 SSR3 SST SSTR1 SSX2IP ST3GAL1 ST3GAL2 ST3GAL3 ST3GAL4 ST3GAL5 ST3GAL6 ST6GAL1 ST6GAL2 ST6GALNAC4 ST8SIA1 STAM STAT1 STAT6 STIM1 STING1 STMN1 STRADB STT3A STT3B STX11 STX2 STX7 STXBP1 SUMO2 SUPT20H SUV39H2 SV2A SV2C SYNGAP1 SYNJ2 TAB2 TACC3 TAF1 TAF3 TAF7 TALDO1 TAP1 TAP2 TAPBP TARDBP TARS1 TBC1D1 TBC1D15 TBC1D17 TBC1D4 TBKBP1 TBL1XR1 TBL3 TBX3 TBXA2R TCERG1 TCF7L1 TCN2 TCOF1 TECR TFE3 TFG TFPI TFRC TG TGFB2 TGFB3 TGFBR1 TGFBR2 TGIF1 TGIF2 TGM2 THBD THBS1 THBS3 THOC7 THPO THRA THY1 TIMP1 TIRAP TJP1 TJP2 TKT TLE2 TLE3 TLN1 TLN2 TLR4 TM7SF2 TMEM86B TMSB4X TNC TNFAIP3 TNFRSF11B TNFRSF12A TNFRSF1A TNFRSF1B TNFRSF25 TNFRSF6B TNFSF15 TNFSF18 TNFSF9 TNNT2 TNXB TOMM40 TOMM7 TOP2A TOP2B TOP3B TP53 TP53BP1 TP53BP2 TP53INP2 TPCN1 TPCN2 TPM1 TPM2 TPM3 TPM4 TPMT TPR TRA2A TRAF3IP2 TRAF5 TRAP1 TREX1 TRIB3 TRIM25 TRIM32 TRIM37 TRIP6 TRNT1 TRPA1 TRPC1 TRPC4 TRPM6 TRPM7 TRPV2 TRRAP TSC1 TSC2 TSPO TST TTF2 TTK TTN TTR TUBA4A TUBB TUBB4A TUBB4B TUBG2 TUSC3 TWIST1 TWIST2 TXN2 TXNDC12 TXNDC5 TXNIP TXNRD1 TXNRD3 TYMS U2AF2 U2SURP UAP1 UBA1 UBA6 UBC UBE2A UBE2C UBE2D1 UBE2D2 UBE2E3 UBE2H UBE2I UBE2J2 UBE2M UBE2O UBE2Z UBE4B UBQLN1 UBQLN4 UBXN1 UBXN6 UCHL1 UCK2 UGDH UGGT2 UNC13A UNC5B UNC5C UNG UPF3A UPP1 UROD USP21 USP25 UTP14A UTP15 UTP18 UTP4 UTP6 UVRAG VAC14 VAMP3 VAMP4 VAMP7 VANGL1 VARS1 VASP VAV3 VCAN VCL VCP VDAC2 VEGFA VEGFB VEGFC VKORC1 VMP1 VPS11 VPS16 VPS18 VPS25 VPS26A VPS26B VPS28 VPS35 VPS37B VPS39 VPS41 WARS1 WASF1 WASF3 WASHC5 WDR48 WEE1 WIPF3 WIPI1 WIPI2 WNT10B WNT5A WNT5B WNT9A WWTR1 XBP1 XPA XPO1 XPOT XRCC2 XRN2 XYLT1 XYLT2 YARS1 YKT6 YWHAE YWHAG YWHAH YWHAQ ZBTB17 ZFHX3 ZFP36 ZFP37 ZFYVE1 ZFYVE27 ZNF12 ZNF140 ZNF181 ZNF205 ZNF25 ZNF286A ZNF331 ZNF354A ZNF484 ZNF566 ZNF605 ZNF623 ZNF624 ZNF667 ZNF674

Column: peerj-10-14369-s007.xlsx-GO-BP_detail-Gene_Symbol
Genes (1094): AAMP ABHD16A ABR ACAA2 ACACA ACADSB ACAP1 ACAT1 ACO2 ACTA1 ACTA2 ACTG2 ACTN4 ACTR2 ACTR3 ACVR1 ADA ADAM10 ADAMTS2 ADAMTS5 ADGRL1 ADGRL2 ADM ADPGK AGER AIMP2 AJUBA AKT1 ALAD ALCAM ALDH1A1 ALDH9A1 ALKBH3 ALS2CL AMDHD2 AMH AMOTL1 AMOTL2 ANGPT1 ANGPTL4 ANKRD1 ANXA1 ANXA5 AOX1 AP1S1 AP1S2 AP2A2 AP2S1 AP3B1 AP3S1 AP3S2 APEH APEX1 APIP APLF APLN AQP1 ARCN1 ARFGAP2 ARFGAP3 ARFGEF1 ARHGAP29 ARHGDIA ARHGEF10L ARHGEF39 ARID5A ARID5B ARL2BP ARL3 ARL6 ARL6IP5 ARL8B ARMC9 ARV1 ASAP1 ASB3 ASCC3 ASPM ATAT1 ATF4 ATG9A ATP1A2 ATP1B3 ATP5F1D ATP5IF1 ATP6AP1 ATP6V0A1 ATP6V0B ATP6V0C ATP6V0D1 ATP6V0E1 ATP6V1B2 ATP6V1C1 ATP6V1D ATP6V1E1 ATP6V1F AURKA AVPI1 B4GALT1 BABAM1 BAIAP2 BANP BAP1 BASP1 BCL2 BCL2L14 BCL7B BET1L BEX3 BIRC5 BLCAP BMP4 BNIP3 BNIP3L BRCA1 BRCC3 BRD2 BRMS1 BRMS1L BSCL2 BTC BUD23 BYSL C1GALT1 C1QBP C1S C2 C3 CABP1 CACNB2 CALCOCO1 CALCRL CALR CAPN1 CASP3 CATSPERD CAV1 CAV2 CBR4 CBY1 CCDC124 CCDC47 CCNA2 CCNB1 CCNB2 CCND1 CCND2 CCNE2 CCNF CCNG1 CCT2 CCT3 CCT6A CD14 CD47 CD81 CD9 CDC25A CDC42EP2 CDCA2 CDCA7 CDH1 CDH6 CDK1 CDK2 CDK9 CDKN2D CDPF1 CENPN CEP290 CERCAM CERT1 CGAS CHID1 CHN1 CHP1 CHRNB1 CIAPIN1 CIB1 CIBAR1 CIDEB CISH CKAP2 CKB CKS2 CLCC1 CLCN7 CLDN1 CLIC1 CLIC5 CLK3 CLN5 CLPTM1 CLTA CLTB CLTC CMTM8 CNGA3 CNN2 CNOT7 CNOT9 COA8 COG6 COL12A1 COL1A1 COL1A2 COL4A4 COMMD9 COMT COPB1 COPS9 COQ8A COXFA4L2 CPE CPSF6 CREB1 CRELD1 CRELD2 CROT CS CSNK2A1 CSNK2B CSRP2 CTH CTNNB1 CTSA CTSB CTSH CTSS CXADR CXCL16 CXCL8 CYLD DAP DBNL DBP DCAF11 DCAF16 DCK DCN DDAH1 DDB1 DDIT3 DDIT4 DDOST DDRGK1 DDX25 DDX27 DDX39B DDX47 DDX56 DERL1 DERL3 DGAT1 DHPS DHRS3 DHX36 DHX9 DLC1 DLST DMAC2 DNA2 DNAAF10 DNAJB11 DNAJC2 DNAJC5 DNAJC6 DNM1L DNPEP DOHH DOLK DPCD DPM2 DPT DPYSL2 DQX1 DRD1 DUSP10 DUSP18 DYNLL1 E2F7 E2F8 ECHS1 ECSIT EDF1 EDN1 EDNRA EEF1B2 EEPD1 EFNA1 EGR1 EHD1 EID3 EIF1 EIF3B EIF3G EIF3L EIF4A2 EIF4G2 EIF5A EIF6 ELMO2 ELMOD2 EMC10 EMC4 EMP2 ENO3 ENPP4 ENSA ENY2 ERCC1 ERCC3 ERCC6L ERH ERLIN2 ETAA1 ETF1 ETV1 ETV6 EXOC8 EXOSC4 EXOSC9 EXT1 EXT2 EZR F11R F2R F2RL1 FABP5 FADD FAM13A FAM149B1 FAM162A FAP FASN FBP1 FBXL14 FBXL22 FBXL5 FBXO4 FBXO7 FBXO8 FDX1 FDX2 FDXR FEM1A FEN1 FERMT3 FGF1 FGL2 FHL3 FKBP10 FKBP1A FKBP2 FKBP9 FN1 FNDC4 FNTA FNTB FOXO1 FOXRED1 FSTL1 FTH1 FURIN FUS FUT1 FUT4 FXR1 GABPB1 GADD45A GADD45B GADD45G GALNT1 GAPDH GAPDHS GBA1 GCLM GDF6 GDI1 GHR GID8 GLYCTK GMEB1 GNAT1 GNG2 GNPDA1 GOLT1B GOT1 GPBAR1 GPBP1 GPI GPR137 GPR173 GPR183 GPR68 GPX8 GRB14 GRK5 GRPEL1 GRPEL2 GRWD1 GSKIP GSN GTF2F1 GTF2F2 GTF2I GUCA1A GUCY1A1 GUK1 GYS1 HACE1 HAUS1 HAX1 HCRTR1 HDDC2 HES1 HEXIM1 HGF HIF1A HINT1 HMGB1 HMGB2 HMGN3 HNRNPK HOXA2 HP1BP3 HSD17B10 HSD17B12 HSP90AA1 HSP90B1 HSPA2 HSPA5 HSPA8 HSPH1 HYAL1 HYKK HYLS1 ID2 IDE IDH1 IFI6 IFT57 IGFBP2 IGFBP3 IGFBP5 IL16 IL18 IL6 IL7 INHBA INSIG1 IRAK1 IRAK2 IRAK4 IRF3 ITGA2 ITGA3 ITGB1 ITPR3 ITPRIP JADE1 JAGN1 JCAD JMJD6 JOSD1 JUN KANK2 KCNAB1 KCNAB2 KCNB2 KCND1 KCNJ2 KCNMA1 KCNMB1 KCTD11 KCTD15 KDELR1 KDELR2 KIAA1191 KIF20A KIF22 KITLG KLHL13 KLHL21 KMT5B L3MBTL2 LAMP1 LAMTOR1 LAMTOR4 LAMTOR5 LANCL1 LAP3 LBH LEP LETM1 LGALS1 LHPP LIMK2 LIPC LIPE LLGL1 LONP1 LOX LOXL2 LPCAT3 LRAT LRRC24 LRRFIP2 LSM1 LSM5 LTC4S LUC7L3 LUM LYST MACROD1 MAFF MAFG MAMSTR MANBA MANF MAP3K13 MAP3K7 MAPK13 MAPK7 MAPRE2 MARCHF3 MARCHF8 MASTL MCIDAS MCM3 MCM5 MCM6 MCM7 MCM8 MCMBP MDH2 MEA1 MECR MED11 MEDAG MEF2A METTL13 METTL14 MFGE8 MFSD1 MGP MGST2 MIA MIA3 MICAL1 MICAL2 MICALL1 MIEN1 MINDY2 MINDY3 MIS12 MIS18A MKNK1 MLLT11 MOCS3 MOG MON1A MOV10 MRPL1 MRPL11 MRPL12 MRPL14 MRPL15 MRPL17 MRPL18 MRPL20 MRPL27 MRPL30 MRPL35 MRPL37 MRPL4 MRPL51 MRPL55 MRPS11 MRPS16 MRPS18A MRPS18B MRPS2 MRPS21 MRPS25 MRPS26 MRPS34 MRPS35 MRPS5 MRPS6 MRPS7 MSH2 MSN MSRB1 MTA3 MTMR2 MTPN MTURN MTUS1 MTX1 MVD MVK MXRA8 MYCBP MYH10 MYLK MYO10 MYO1C MYO1D NABP2 NAGPA NAP1L5 NASP NAXE NCDN NCEH1 NCS1 NDP NDRG1 NDRG2 NDUFA1 NDUFA10 NDUFA11 NDUFA2 NDUFA7 NDUFA8 NDUFA9 NDUFB1 NDUFB3 NDUFB8 NDUFB9 NDUFC1 NDUFC2 NDUFS2 NDUFS7 NDUFS8 NEDD1 NEDD8 NFE2L1 NFE2L2 NFIB NFIL3 NFKBIZ NFX1 NGRN NLK NLRP3 NME1 NOB1 NOC2L NOSIP NPC2 NPM1 NPR2 NPR3 NPY1R NR2F2 NR4A1 NR4A2 NSMCE4A NT5E NTF3 NUCB1 NUDC NUDT21 NXN OGDH OGN OMD OSR2 OSTC P2RX4 P4HB PABPN1 PACC1 PAF1 PAFAH1B2 PAIP2 PANK3 PARK7 PARPBP PCID2 PCNA PCNP PDCD11 PDCD5 PDE12 PDGFA PDIA3 PDIA4 PDIA5 PDLIM1 PDP1 PELO PEX19 PFDN1 PFDN5 PFKFB2 PFN1 PGF PGGT1B PGLS PHACTR4 PHB1 PHB2 PHF23 PHKG2 PIGW PIK3CA PIK3IP1 PIK3R1 PIK3R2 PIM1 PIN1 PKN1 PLA2G3 PLCB1 PLCD4 PLG PLK1 PLK4 PLOD1 PLPP3 PLRG1 PMP22 PMVK PNRC2 POFUT3 POLA2 POLB POLG2 POLR2E POLR2G POLR2I POLR2J POLR2K POP7 PPDPF PPIA PPIC PPIP5K1 PPP1CB PPP1R15A PPP1R8 PPP3R1 PPP4C PRAF2 PRDM6 PRDX1 PRDX2 PRDX4 PRDX6 PRELID1 PRKAB1 PRMT6 PROCR PROS1 PRPF3 PRPS1 PRSS2 PRSS23 PRXL2B PRXL2C PSD PSEN2 PSENEN PSIP1 PSMB5 PSMC2 PSMC5 PSMD11 PSMD2 PSMD3 PSMD6 PSPH PSRC1 PTBP1 PTGDR PTGES PTGES3 PTGIS PTGS2 PTMA PTPA PTPDC1 PTPRN PTTG1 PYCR1 PYCR2 QARS1 QPCT QPCTL RAB13 RAB18 RAB5A RAB5C RAB8B RABEP2 RABGEF1 RACK1 RAD21 RAD51 RAF1 RANGRF RARRES2 RASA1 RASGRP2 RASL12 RBFOX2 RBM5 RBM8A RCN3 RDH10 RDH5 RFC2 RGS10 RGS16 RGS4 RGS7 RGS9 RHNO1 RHOU RHPN2 RIOK3 RITA1 RNASEH2A RNASEK RNF10 RNF144B RNF146 RNF170 RNF181 RNF220 RNPS1 ROMO1 RPH3AL RPL10 RPL11 RPL13 RPL23 RPL23A RPL26 RPL32 RPL39 RPL4 RPL5 RPS11 RPS15 RPS16 RPS17 RPS23 RPS27 RPS27A RPS27L RPS3A RPS6 RPS8 RPUSD3 RSRC1 RTEL1 S100A10 S100A14 SACK1D SACM1L SAP18 SARAF SARS1 SAT1 SBDS SCAMP3 SCAND1 SCAP SCRN1 SCRN3 SDAD1 SDHA SDHC SDHD SEC16B SEC23A SEC24A SEPTIN2 SEPTIN7 SEPTIN8 SESN2 SF3A2 SGCB SGK1 SHC1 SHKBP1 SHQ1 SIRT7 SKA1 SKA3 SKAP2 SKIC8 SKP1 SLC10A3 SLC10A6 SLC1A1 SLC20A2 SLC22A17 SLC25A16 SLC25A25 SLC25A33 SLC25A40 SLC25A5 SLC25A6 SLC26A2 SLC35E3 SLC46A1 SLC4A4 SLC51B SLC8A1 SLC9A1 SLCO3A1 SMAD4 SMAP2 SMARCAD1 SMG9 SMPD1 SMYD2 SNAI2 SND1 SNRPB SNRPD2 SNW1 SNX15 SNX2 SNX8 SOBP SOCS2 SOD2 SPC24 SPDL1 SPICE1 SPNS1 SPP1 SPRY1 SPRY2 SPRY4 SRD5A1 SRPX2 SRSF7 SS18L1 SST ST6GAL2 ST8SIA1 STC1 STING1 STK40 STRN3 SUMO2 SUV39H2 SV2A SYTL2 TADA2A TALDO1 TATDN1 TBC1D1 TBC1D2 TBC1D20 TBC1D24 TBCB TBCCD1 TBCD TCEA2 TCEA3 TES TFB2M TFE3 TG TGFB2 TGFBI TGFBR1 TGFBRAP1 TGM2 THAP3 THAP5 THBD THBS1 THOC7 TIMM10B TIMP1 TIPE1 TKT TLR4 TM9SF1 TMED10 TMEM100 TMEM106A TMEM120A TMEM120B TMEM175 TMEM198 TMEM214 TMEM216 TMEM219 TMEM237 TMEM39A TMEM8B TMEM97 TMPO TMX1 TMX2 TNFAIP8 TNFRSF11B TNFRSF1A TP53 TPMT TPST2 TPX2 TRAPPC11 TRAPPC9 TREX1 TRIB2 TRIB3 TRIM13 TRIM38 TRIM44 TRIM45 TRIP6 TSN TSPAN12 TSPYL1 TTL TTR TXNRD1 TYMS UBA1 UBE2C UBE2D1 UBE2D2 UBE2E3 UBE2H UBE2M UBXN1 UCHL1 UCHL5 UFL1 UFM1 UGDH UHRF1 UNC119 URI1 USO1 USP16 USP21 USP33 USP37 USP4 UTP14A VAMP3 VAMP7 VASP VCAN VCP VEGFA VEGFB VGF VKORC1 VPS16 VPS28 VPS35 VRK1 VWA1 WARS1 WASF1 WDR12 WDR4 WDR48 WDR77 WRAP53 WSB2 XBP1 XPNPEP1 XYLT2 YBX1 YIF1A YKT6 YPEL5 YWHAE YWHAH ZBTB18 ZBTB8A ZDHHC5 ZDHHC6 ZFP36 ZFYVE27 ZGPAT ZNF205 ZNF22 ZPR1 ZRANB3
